Paper: PMC12502174
Gene lists read by software from the paper's tables and supplementary files (Rummagene). Names were converted to human gene symbols, whatever the organism studied; row order is not kept.

Column: 13073_2025_1530_MOESM2_ESM.xlsx-TableS1F_hg19_miRNA_coordinates-Unnamed_7
Genes (501): CFAP43 FARP2 SREBF1 ARMC9 PTPRN2 CDC73 PRKG1 CIT HECW1 NAV2 RADX AGFG1 ANP32A CBX5 L3MBTL4 CUL2 HPSE2 NPIPB3 CDH13 MARF1 PANK3 SLIT3 CLCN5 PCDH15 R3HDM1 MEGF6 STS TMEM187 CACHD1 HNRNPK MYH7 SLC35F3 SDCCAG8 FILIP1L PTPN1 CMIP VGLL1 CTPS2 TMEM232 EHMT1 FAM120B SLC25A21 ASB2 ITPR3 VMP1 TBC1D17 MYH6 PDHX TRPC4AP LRP1 KCNT2 SFRP1 NAV1 POLE4 AP1S1 RTCA ZNRF2 MICAL3 CPNE4 KCNK1 NUP210L NELFE POLR3F PTPRJ PFKM DPCD GNAO1 TAF1D AGPAT1 MAP7D2 IGF1R DMD ZNF710 GIPR MS4A4E C4orf50 NDUFAF6 MSLN ANKRD30B KAT2B ARF1 NSRP1 PANK2 GABRE GRK5 IL1RAPL1 PTOV1 NR2F2 ARRB1 CFAP65 DENND4A GFI1B CAPN15 DALRD3 GRID1 PIGL SPAG16 TNFAIP6 RXRA ATP5MK PDE2A CHRM2 GPC5 IL18RAP NFE2L2 NALF1 GALNT17 PLEC IMMT KANSL2 NETO1 B3GNT2 DAPK3 FMO3 FAM89A KDM1A LYRM4 PPIL2 ATG4D NMNAT1 SKAP1 POLR1F TRIM25 MYO5C PTMA WIPI1 IARS1 ASNS CHD2 GPC1 REXO1 COMT C17orf100 DIS3L2 UCKL1 LDLRAD4 NTMT2 SYT1 GOLGA8A MGAT4B RYR2 CDK9 TRIB2 TNFRSF1B MTUS1 PCED1B LMBRD2 TTF2 ADCY6 SH3BGR HNF4A COL5A2 GDF15 TECTB CKS2 BCL7C PTPRN AKT2 TOMM40L KLHL3 TNPO1 EBF3 PRDM16 WDR1 UBAC2 FARP1 SGIP1 FOXP1 AMOT MYLIP HSD17B12 ABLIM2 AFTPH DTL OSBP2 DNMT3A PINK1 ARHGAP10 FOCAD SLC25A13 CYRIB GABRA3 ERAL1 DHX15 ECHS1 EZR TESK1 SIDT1 POLR2F TMEM258 ANTXR1 ASH1L EDA WDR26 ARHGAP6 PEX2 ABCF1 SMC4 COL27A1 RTN1 HUWE1 CERS6 CEMP1 RTN4R SORCS2 ZNF837 ECM2 NEURL1B HEATR6 CHST11 CLP1 LARP1 PAX5 ERBB2 IWS1 FZD8 H2BC26 GGTLC2 FAT2 ZNF141 PLEKHA1 PADI3 RNF220 SHROOM3 AOPEP LARGE1 USP15 IGF2BP2 NGFR PKD1 IGSF9B PPP3CA DOCK10 CKAP5 ANKRD30BL CHM BCAS1 COL17A1 KHSRP DPY19L1 HSP90B1 GAB1 EIF4A2 LAMB3 MGAT5 ANKH DOCK2 GNAI2 STRBP HOATZ ADGRB2 PYROXD2 XXYLT1 PANK1 WDR44 SLC35B2 CRYL1 LIFR BBC3 LPIN1 MAD1L1 EYA2 ATF5 HSF2BP TIGD1 DYM IHH ATXN10 DCC ANKRD54 PFKFB3 ANKRD28 JMJD1C ARPP21 CHRDL2 TIMP1 PPARGC1B HS3ST3A1 DRD2 CPE LEMD1 DIP2C SP4 NHSL1 GCH1 NVL CTDSP1 CD22 UBA7 UPK2 H2AC12 RAPGEF2 SLC6A16 ERC2 LRRC26 PMP22 ARNT2 MAP2K4 C3orf52 EVL SREBF2 ADAMTSL1 KIAA1217 DDX5 PLPP1 TNIK DDIT3 CDC20B TRPM1 POR BAIAP2 ATAD2 DCAF6 GRM8 TRAF2 ASTN1 CLYBL EGFL6 TNKS FAM114A1 PHF2 TRPC6 MEAF6 FGF13 AMBRA1 DICER1 MAP1B TENM3 UGT8 SCARA5 LRP12 CADM2 ZFR ACMSD SLC39A13 CAMK1D FAM184A AGPAT5 LINGO2 ZNF207 ATP6V0A1 ELMO1 NRDC LFNG EML2 SLIT2 SPTBN5 SLC12A7 TP63 DKC1 PAF1 ZDHHC14 SEMA5A WLS TUFT1 MCM7 FSTL1 EHHADH SHOC2 TENM4 ZNF385B TMEM164 PDE4D MED13L ERI1 COPZ2 RAD21 ANAPC1 SPINK8 FRMD4A TRAPPC14 COL3A1 FBXL7 CHCHD3 NUMA1 BMP4 KALRN KLF7 GULP1 HNRNPA3 MAPK8IP3 TLN2 CCDC186 ST8SIA4 RBM47 FSTL4 DHX30 NDUFA10 ARHGAP24 ROR2 CPSF1 IRAK3 LMTK1 METAP1 ZFPM1 PTK2 RPS6KA2 SON LIN7A RCL1 ISOC1 SVIL FOXP2 CCNYL1 ARFGAP1 KRT15 RPS6KA1 TECR SPRYD7 PATJ SCUBE2 HS6ST3 P4HA2 CTIF DENND1A KLB PLCL2 MALL SLC25A17 ATP10A TRPM3 RAB3GAP2 BID L2HGDH RASSF3 NOP56 HTR2C PURB LONRF1 ARHGEF11 CTBP2 FUT8 ATP2B2 ANK2 FKBP5 VWA8 SLC25A15 ID1 NOTCH1 MLLT3 LIMA1 SND1 DYRK1B SUPT3H RIPOR3 TOM1 EP300 PC CDC5L RNF130 LRWD1 GDF5 AEBP1 CCDC40 GALNT7 PLEKHJ1 PRKD2 RPS6KA4 ZBTB20 SHANK2 MRPS31 MYO1E IKZF2 STXBP5L ZRANB2 EGFL7 LRMDA ITGAL DNM3 F8 NELFA IFNE WNT9A ERBB4 OSBP CRYGN HS3ST4 LAPTM5 PRKCA SGCZ CALCR TLE3 UGCG NDE1 SCRIB NANOS3 POFUT1 NFATC2 BIRC7 LPCAT1 UCK2 SH3TC2 MEST PITPNC1 YPEL2 DSCAM FOXP4 AATF VEZT NPHP4 STMN1
